Paper: PMC11632276
Gene lists read by software from the paper's tables and supplementary files (Rummagene). Names were converted to human gene symbols, whatever the organism studied; row order is not kept.

Column: CAM4-13-e70486.nxml-TABLE_4-Gene
Genes (10): ABCB6, ABTB3, CA8, CYP4F11, LRP1B, OSGIN1, PGD, PPP2R2C, SLC7A11, SRXN1
